Gene lists read by software from the paper's tables and supplementary files (Rummagene). Names were converted to human gene symbols, whatever the organism studied; row order is not kept.

Genes (10): CSNK2A1, PTPRH, PI4K2A, CDK8, STAT3, CDC7, STAT1, STAT2, DDR2, CSK
Column: pone.0230819.s008.xlsx-Flexi_siRNAs-NCBI_gene_symbol
Caption: siRNAs targeting one gene were in separate wells. Validation siRNAs were obtained from Qiagen (**S3 File**)  Supporting file for materials and methods.Vendor information of siRNAs and siRNA screening controls used in Fig 3 and small molecule inhibitors used in Figs 4 and 5 and S1, S3, S4 Figs.(XLSX)  Click here for additional data file

Genes (1040): MTMR8, PTP4A2, PTPRK, PDE1C, NME4, RPS6KA6, ACVR1, MAP3K11, MPP7, PTPN2, IPPK, TAOK3, PDXK, TNIK, MTOR, DYRK3, LY6G5B, PTK2B, IPMK, AKAP14, MFN1, ROR1, PFKFB4, EPHB4, PIGR, SGPP1, CDC25A, PIK3R2, FLT1, PTPRT, MAP3K7, HASPIN, WHR1, PDP1, CSNK1A1, NTRK2, PGGT1B, ENTPD3, MKNK1, SSH1, MTMR12, BMP2K, CNKSR1, TNK2, MTM1, PRKACB, PPP2R2C, MAP3K19, STK39, WEE1, CAMK2B, DUSP16, PI4K2B, PDHA2, MAST3, ENTPD5, PRP4K, STK24, EPHB6, TAOK1, STK11, RPS6KA2, CDC42SE2, PGC, PIP4K2C, PLXNB3, PIP5K1A, LRRK1, SRPK3, PPP2R2B, ATM, PLPP3, CDC42BPA, MASTL, IP6K2, PPP6R1, PDE6H, CKB, SYK, PTPN12, LIMK1, MYLK, CDK8, PTPN14, NUDT4, ULK3, TPTE, MAP2K5, HGS, TLK1, UHMK1, PTPRH, MAP4K4, PFAS, RPS6KB2, NEK8, PAK5, TWF1, ASB10, PTPRA, ITPKA, CAMK1, PLXNB2, TTBK2, PPP1R3B, HIPK2, MAPKAPK3, TRRAP, SLC25A3, MTMR1, ESD, LHPP, ADCK5, DGKK, TRIB3, ANP32B, ABCB1, PLPP2, PIM2, PIGC, PACSIN1, PLA2G2A, MAP3K10, LATS2, ROCK1, ULK1, BPNT1, EPM2A, SNX16, PIGA, CYP51A1, MAPK7, RPS6KC1, PPM1D, GSK3B, CRIM1, TNK1, RIOK3, CDK4, STAP1, PITX1, STK16, PTPRO, ACP6, JAK2, ACVR2B, PPP1CC, PANK1, CAMK2N1, PFKFB3, PANK4, KDR, ACP4, PPEF2, PPP1R14C, CKMT1B, SSH3, PKN3, PDK3, MAST1, PRKD2, MAP3K20, MAPKAPK5, HDDC3, FGFRL1, LYN, NME1, PHKA2, DGKB, NUAK2, PDK4, G6PC2, MFN2, TXK, PLCB4, MAPK3, PPP3R1, NADK, AKT2, AK3, INPP1, TAL1, STK32C, HUNK, RPS6KL1, PALS1, DUT, TWF2, INPP5F, PDGFRB, MPP3, SERPINB8, GLYCTK, PRKAA1, PIP4K2A, INPPL1, DTYMK, PPP1R3D, TGFBR1, PPP1R1B, PCYT1A, MTMR6, PRKCD, PIK3R3, DCAKD, EPHA8, AK7, EGFR, TRIB1, IP6K3, INSRR, RPS6KA1, ATP5F1E, OCRL, PDE4C, CALM2, PDE4B, ABL2, CIB3, GALK2, SBF2, PLA2G4A, DUSP28, PIK3C2B, PAPSS1, PBK, SPHK1, PDE6A, MAK, GCKR, MAPK10, SBF1, PIK3CA, PDE6B, MAP3K2, PGD, CDK14, FBP1, PIP5K1B, ACP1, MAP3K4, MARK2, EPHA1, PGM3, PPP2CB, RNGTT, MUSK, TSSK1B, DCK, MFHAS1, PIP5KL1, TK1, SPHK2, TYRO3, SMG1, STK10, SLAMF6, TSSK4, CDK10, FLT3, PPA2, NME8, PPP2R5C, PGAM1, PFKP, SLC26A4, MINPP1, BMPR2, PRKD3, MADD, PACSIN3, MET, PTPA, NRGN, LTK, PLK1, HIPK3, CDK18, CSNK1D, MAP3K3, KHK, ATP8B1, CLK1, EPHA4, MAP2K1, MELK, HK1, EPHA3, MAP3K15, SERPINB9, CTDSP2, STRADB, PAK1, ROR2, PPP1R12A, ITK, DUSP26, GRK2, DGKQ, KSR1, CDC25C, PTPRM, RPS6KA5, IMPA2, PPM1J, ALPG, CANT1, SYNJ1, PMVK, LMTK1, AGK, VRK3, ERN2, GCK, ETNK1, YES1, PPP1R14A, NEK5, CASK, NRK, CAMK1D, EIF2AK2, CRY1, ADCK2, MAP2K2, SERPINA4, CDKL1, CDK16, EPHA10, SRPK1, PRKCB, PTP4A1, DUSP14, CSNK1G1, PHKA1, PPP2CA, ERBB4, SRC, PDGFRL, PTPN23, BLK, AOX1, PRPSAP1, PLCB2, GSK3A, NEK7, PTPN11, EPHB3, PAK2, DAPK1, PEPD, DYRK1A, MARK1, MAPK8, CIB1, SBK1, PPP2R3C, ILK, PTPRN2, ABCB7, PDHB, ENTPD6, MTMR3, EEF2K, ACVR1B, PLAU, PPP2R2A, PPP3CB, CDK2, PTPRC, PLPPR2, PITX2, PICK1, ENTPD1, LRGUK, CERK, ENTPD7, PDC, ENTPD4, WNK2, PPP1CA, RPS6KB1, PPP3R2, PCSK2, PEAK1, PIM1, FES, ENPP3, SKP2, IKBKG, BUB1, DCLK2, PINK1, DUSP3, CALM3, MINK1, GALK1, PKN2, CSK, CDK13, LAMTOR3, MPP1, FLT4, PDE6D, EPHA2, NEK3, CAMK4, NRBP1, TSSK2, SCGB2A1, CIB2, ALPK2, BUB1B, ALPI, PIK3CB, MAPK13, MAP2K6, STK25, RAF1, PCSK1, IGF1R, CDC42BPG, STK4, PGAM2, RP2, TAOK2, PPP2R5E, NTRK1, SRPK2, PKLR, ULK2, PDE3A, ALDH18A1, CKM, ALK, PDXP, COX7A2, PTPN18, PTPRS, STK3, TSSK6, PPP1R12C, ILKAP, SERPINB6, AAK1, EPHA5, PDK2, SLK, BMX, RIPK1, PPTC7, PRPS1L1, CAMK1G, KSR2, PLK2, DUSP4, PRKDC, PPP1CB, CHUK, MARK3, PPP1R8, PIM3, PPEF1, PUDP, PDE3B, MTMR9, PPA1, RET, ZC3HC1, PAK3, ADK, PPP1R16A, TEC, GRK5, PRKCA, CDK11B, NUDT3, CDK6, TLK2, MAP3K14, ACP2, ACYP2, PPM1M, SERPINE2, DUSP12, TSKS, PPP1R14B, PEX12, VRK1, CTDSPL, PHEX, NEK11, PTEN, MAPK14, PPP1R3F, PLA2G1B, CDC7, MVK, SERPINB13, PLXNA1, DUSP18, LMTK2, VRK2, CLTC, PANK3, CNKSR3, ACVR1C, TPD52L3, NT5C2, NAP1L5, JAK1, SERPINB10, STK38L, G6PC1, IKBKB, PPM1B, ATMIN, CLK4, RIOK2, MAP3K9, TNNI3K, DOLPP1, PTPRR, GET3, PIK3C2A, AURKAIP1, NEK4, MAP4K2, NME7, ROS1, STYXL1, GK, DAPK3, FYN, DCLK1, PHKG2, LMTK3, HIPK1, AKAP8, TBK1, DSTYK, FRK, PGM5, SERPINI2, FGFR3, SRMS, DGKA, DGKH, STK40, TRIB2, BTK, DUSP1, CDK9, COQ8B, PIK3CG, PDP2, PPM1K, ITPKC, ULK4, PKP1, NUAK1, TAF9, PRKCG, DDR1, PDE9A, PLPP4, PFKFB1, PCM1, GRK6, AXL, TKFC, ALPK3, PTK2, JAK3, PACSIN2, EPHA6, XYLB, PTPN20, ABAT, NME2, G6PC3, CAMK2A, IRAK3, DUSP10, TTBK1, HCK, PHYH, TTK, PDPK1, HK3, PLXNA2, CSNK2A2, DOK1, NTRK3, PPP2R5D, MLKL, PPM1E, TESK2, AURKC, NMRK2, MAPK4, CDK20, PPP2R1B, CSNK1G3, CDK12, DGKZ, CIB4, BCKDK, ATR, PDE6G, PTPN22, DYRK1B, PLAUR, DVL3, CAVIN3, PDK1, ITPKB, CLK3, PLXND1, PLCB3, GUK1, PTPN9, STK17A, PPP1R12B, CDK17, PKD1, BRSK1, SERPINI1, STK11IP, MAP3K1, FGFR1, PHKG1, TK2, SH3BP4, ALPK1, PPM1L, NME3, GK2, ANP32D, NLK, TAF1, PPP2R3B, PSPH, CALM1, CKMT2, INPP5E, PDE4A, ALPL, DUSP23, PRKCH, PFKL, NME6, NAP1L4, MAP3K13, RNASEL, ACVRL1, SGK2, IQCH, MPP2, CSF1R, ALPP, HKDC1, AKAP12, PTK7, ERN1, CHEK2, PITPNA, ATP6V0B, WNK3, PFKFB2, NAGK, IRAK1, PRPS1, IMPA1, MAGI1, PTPRU, NME9, STYK1, PRKD1, RYK, PECAM1, AMHR2, PDE2A, TAF13, ROCK2, SHPK, PEX6, LRPPRC, PLA2G5, PRKX, PXYLP1, PAK4, SSH2, AURKB, PDE1B, EPHA7, MAP4K1, PIK3C2G, EIF2AK4, PI4KA, PPP2R1A, PIGH, MAP3K12, DUSP2, PTPN6, AKT3, PTPRZ1, DGKG, CIT, SCYL1, PTPN3, ACP3, RPS6KA3, ITPK1, HK2, BRSK2, TAF1L, FASTK, GRIP2, ZAP70, PRPSAP2, MTMR14, STK36, SCYL3, PTPDC1, CAMKV, DGKD, TPTE2, PSKH2, CHTF18, MTMR4, ZMYND8, DUSP7, CDK15, ABCB4, IP6K1, AKAP8L, PPP1R16B, MAP2K4, PKM, BMPR1B, INPP5B, RPS6KA4, MOS, PGA5, MATK, PTPRG, PRKG1, PIN1, ANP32E, ATP6V0C, ASAH1, DCLK3, PPP5C, PRKCSH, PTPRE, PTPRF, PDE7A, DUSP19, PPP1R11, MTMR10, ACP5, PGM1, ACVR2A, PDE6C, ANKK1, TEX14, EIF2AK3, DYRK4, PPP1R1A, ITPA, PSKH1, CAMKK2, CDK5, PKN1, ERBB2, PRPS2, LRRK2, PIP5K1C, FGFR2, CABIN1, DYRK2, PKP2, EIF2AK1, GK5, CLK2, ENPP1, PRKCZ, PLK4, TEK, NEK1, PTPN13, CD2, EPHB2, SGK3, FN3K, ENTPD2, PTPRN, PTPRD, MAPK9, MTMR11, STK38, PHKB, STRADA, DUSP5, ACADVL, NT5E, LCK, EPHB1, AK2, SERPINB5, PPP2R5B, ECE1, SH3BP5, UCK2, PXK, PDHA1, DUSP21, NUDT5, PDE1A, PPP3CA, CSNK1A1L, UCK1, PPP2R3A, MKNK2, DUSP9, PPP6C, PIK3R1, DUSP11, MTMR7, SIK2, DAPK2, CDK3, PGK1, RIPK3, ANP32A, COASY, TESK1, PPP1R14D, RIOK1, MPP4, CDKL2, AKT1, FER, CSNK2A1, PEX14, MAPK6, STK32A, NUDT14, NRBP2, TPK1, DMPK, CDC14A, DGKI, LIMK2, CDKL4, PDE8A, SKAP1, MAP2K7, NME5, PIK3AP1, MAP3K8, STK33, PRKACG, INPP5J, CAMKK1, PKMYT1, ALDH1A3, IRAK2, MAPK15, TGFBR2, HIPK4, HINT1, TSSK3, MAP3K6, PPM1A, PLCD1, ATP6V0E1, DGKE, MAPK1, PDIK1L, MAGI2, PLXNC1, ENPP2, BMPR1A, CDK19, MST1R, FCSK, AKAP7, CAMK2G, CDC14B, PITX3, DUSP6, TPR, NEK2, PAK6, SNRK, MAP3K5, PIK3C3, PDGFRA, NEK10, WNK4, CILK1, UCKL1, PPP4C, CHEK1, GRK1, TYK2, PIK3R4, PNCK, PTP4A3, PLPP1, PGK2, ADPGK, MAP2K3, PEX1, MAP4K3, SERPINF1, RFK, GAK, TRAF3IP3, MAPKAPK2, CTDSP1, ETNK2, WNK1, TNS3, CSNK1G2, PPP1R7, OXSR1, SGK1, CSNK1E, PFKM, MAP4K5, PTK6, NEK6, CTNNB1, PPP1R2, PCSK5, FBP2, MAGI3, IRAK4, CTDP1, ARAF, CDC42BPB, MTMR2, TTC33, FGFR4, PIP4K2B, DNAJC6, PTPRJ, MRC2, PEX13, DUSP22, INPP5A, STK17B, PPP1R3C, PIK3CD, PASK, NEK9, PPM1G, PTPN5, CMPK1, SYNJ2, PRKG2, CDKN3, DUSP29, IKBKE, MAPK12, PLK3, RIPK2, KIT, GATB, DDR2, PANK2, PAPSS2, CDK7, FN3KRP, PPM1F, NAP1L1, PIGF, CDC25B, BRAF, DUSP8, STK35, PPP1R3A, CHKA, RBKS, CDKL5, PLAT, PTPN21, MARK4, TIE1, MAST2, SERPINA1, MERTK, CDC14C, GRK3, ABL1, PPP2R5A, DCTD, FGR, NUDT6, PPP3CC, SCYL2, AURKA, PTPN1, GRK7, COMT, PDE4D, PPP4R1, RIPK4, PNKP, PI4KB, PLXNA3, PTPN7, PRKCE, PI3, PI4K2A, PPP2R2D, PRKCQ, INSR, GNE, DGUOK, AK1, CDKL3, TAB2, CAMK2D, PRKACA, CERT1, INPP5D, MYLK2, LATS1, ERBB3, PRKCI, DNM1, PRKAA2, GRK4, STK32B, MAPK11, AK5
Column: pone.0230819.s007.xlsx-Primary_siRNA_screen_Ambion-Gene_Symbol
Caption: Human siRNA Library V4 (Thermo Fisher Scientific) validated human kinase and phosphatase siRNA library (**S2 File**)  Supporting file for Figs 2 and 3.Normalized siRNA screening data for each screen including RefSeq accession number, gene ID, siRNA ID, full gene name gene symbol, percentage reporter activity normalized to positive (0%) and negative (100%) control and percentage cell viability normalized to positive (0%) and negative (100%) control. Each screen is on separate sheet.(XLSX)  Click here for additional data file

Genes (176): MAST3, DYRK1B, MTOR, PI4K2A, SBK1, KIT, DUSP8, DUSP29, PTPRT, RPS6KA3, PRKCD, CSK, PPP2R1B, CDKL1, MAP3K7, PPP4C, CANT1, MTMR11, PPP2CA, LYN, MAPKAPK3, STK4, PPP2R5E, EPHA8, GAK, IRAK4, PRKCE, MAP3K3, MAP3K20, PRKACG, PTPN3, PDGFRA, TTBK2, PDIK1L, TGFBR2, TXK, FGFR4, RIPK2, PDE6G, PLCB3, PDE4C, TGFBR1, AKT3, CAMK2G, STYK1, VRK3, MAP3K19, ACVRL1, MATK, MAPK13, WNK3, ITPK1, CTDSPL, MAP3K1, PPP3R1, CAMK1, PRKCI, NEK3, TTBK1, TPTE2, PGK2, AAK1, LCK, PLCB2, CLK2, PPM1F, PPM1B, SSH3, ACVR1, CAMKV, MTMR3, CAMK2A, SCYL1, DUSP12, CASK, LTK, MTMR14, CLK3, GRK3, PIK3R2, PIK3R1, FER, PDE3A, CDK17, PDE9A, PDE1B, INPP5D, DUSP18, PIK3AP1, PTPRC, PBK, PDE6C, AURKC, ALDH1A3, MINPP1, RIOK3, CDK4, STK10, MVK, CDK14, PLA2G5, IGF1R, BMX, PTPN20, PIK3CA, ROR1, CIB3, CSNK2A1, STK32B, MARK3, PPP1CB, PLPP2, PPM1A, DUSP19, TAF9, PALS1, SRC, PTK6, MST1R, DDR2, PLA2G1B, ULK1, PRKCH, PTPRH, NTRK1, WNK4, MAGI3, DUSP28, PKN1, ALK, PPP3R2, CLK1, DUSP14, NEK7, PTPN22, EPHA6, PTPA, MTMR8, PPP2R3C, CDK8, MAP4K2, NEK4, NME7, IPPK, MYLK2, PPM1L, PRKX, PDE8A, MAP2K4, GSK3A, TRIB2, CERK, ILK, DUSP4, PDGFRL, SNRK, PACSIN1, MTMR7, PTPRU, MAP2K2, ITPKA, STK17A, DUSP10, DCLK1, PTK7, NME4, PGGT1B, RIOK2, SRPK1, SCYL3, FGFRL1, CDC7, YES1, MKNK2, PTPN21, PDE2A
Column: pone.0230819.s007.xlsx-Secondary_siRNA_screen_Ambion-Gene_Symbol; pone.0230819.s007.xlsx-Secondary_siRNA_screen_Ambion-Gene_Symbol_1; pone.0230819.s007.xlsx-Secondary_siRNA_screen_Ambion-Gene_Symbol_2

Genes (46): GRK3, SBK1, CAMK2G, AKT3, DDR2, TTBK1, STK17A, STK40, FER, CAMK2A, ACVRL1, EPHA8, CSNK2A1, SCYL1, STK32B, WNK3, ALK, CLK3, VRK3, FGFR4, CSK, RIOK3, PI4K2A, GAK, CLK1, PIK3AP1, GSK3A, SCYL3, PACSIN1, BMX, CDK8, TTBK2, CLK2, MTOR, AURKC, ULK1, SNRK, YES1, TXK, ACVR1, CDK4, WNK4, TRIB2, MAP3K20, MAP3K19, STYK1
Column: pone.0230819.s007.xlsx-Sec_siRNA_screen_repeat_Ambion-Gene_Symbol

Genes (25): GRK3, CDK17, CSK, SCYL3, CDC7, MKNK2, PTPRH, NEK4, MAP2K2, ALDH1A3, CSNK2A1, PTPRC, NME4, TXK, MAGI3, PI4K2A, SRC, DDR2, BMX, KIT, VRK3, ENPP2, MTMR8, CDK8, PPP2CA
Column: pone.0230819.s007.xlsx-Validation_screen_Qiagen-Gene_Symbol

Paper: PMC7108870
